Paper: PMC10179383
Source: Rummagene, which extracts columns of genes from supplementary tables. Genes are given as human symbols even where the study used another organism, and not in the table's order.

Column: ijms-24-08335.nxml--Antibody
Caption: to three categories: immune deserted, excluded, and inflamed [28]. The results are shown in **Table 3**  Results of immunostaining scores and determination of spatial distribution of CD8+ T lymphocytes independently evaluated by two experienced pathologistsTILCD3CD4CD8CD56FoxP3CD163Spatial distribution of CD8
Genes (5): CD163 CD4 CD8A FOXP3 NCAM1

Column: ijms-24-08335.nxml--Unnamed_0
Genes (5): CD163 CD4 CD8A NCAM1 TLR1
